Paper: PMC11259010
Gene lists read by software from the paper's tables and supplementary files (Rummagene). Names were converted to human gene symbols, whatever the organism studied; row order is not kept.

Column: vdae099_suppl_supplementary_table_s1.docx-0-Gene_s_Associated
Genes (9): NF1, NF2, CHEK2, PMS2, SDHA, MSH6, PALB2, PTPN11, TP53
